Gene lists read by software from the paper's tables and supplementary files (Rummagene). Names were converted to human gene symbols, whatever the organism studied; row order is not kept.

Genes (488): ACE2, ACKR1, ACKR2, ACKR3, ACVR2A, ADCYAP1, ADGRG5, ADGRL1, ADGRV1, ADM, ADORA1, ADORA2A, ADORA2B, ADORA3, ADRB2, AGRP, AGT, ALOX5, ANGPT2, ANXA1, APELA, APLNR, APP, ARTN, AVP, AXL, BDNF, BMP10, BMP2, BMP7, BMP8B, BTC, BTLA, C3, C5, C5AR1, CADM1, CADM3, CALCA, CALCB, CALCR, CCK, CCL1, CCL11, CCL16, CCL19, CCL2, CCL21, CCL22, CCL24, CCL25, CCL3, CCL3L3, CCL4, CCL4L2, CCL5, CCL7, CCL8, CCN6, CCR1, CCR10, CCR2, CCR3, CCR4, CCR5, CCR6, CCR7, CCR8, CCRL2, CD160, CD1D, CD2, CD200, CD226, CD27, CD28, CD40, CD40LG, CD44, CD46, CD47, CD48, CD52, CD55, CD6, CD70, CD72, CD74, CD80, CD8A, CD96, CD99, CDH1, CEACAM1, CEACAM5, CEACAM6, CER1, CGA, CHRNA7, CLEC2B, CMKLR1, CMKLR2, COL10A1, COL11A1, COL11A2, COL12A1, COL13A1, COL14A1, COL15A1, COL16A1, COL17A1, COL18A1, COL19A1, COL1A1, COL1A2, COL20A1, COL21A1, COL22A1, COL24A1, COL26A1, COL27A1, COL28A1, COL2A1, COL3A1, COL4A1, COL4A2, COL4A3, COL4A4, COL4A5, COL4A6, COL5A1, COL5A2, COL5A3, COL6A1, COL6A2, COL6A3, COL6A5, COL6A6, COL7A1, COL8A1, COL8A2, COL9A1, COL9A2, COL9A3, COPA, CORT, CRH, CRHR2, CRLF2, CRTAM, CSF1, CSF1R, CSF2, CSF3, CSPG4, CTLA4, CX3CR1, CXADR, CXCL1, CXCL10, CXCL11, CXCL12, CXCL13, CXCL17, CXCL2, CXCL3, CXCL5, CXCL8, CXCR1, CXCR2, CXCR3, CXCR6, DLK1, DLL1, DLL3, DLL4, DPP4, DSC1, DSC2, DSG1, DSG2, EDA, EDN2, EFNA1, EFNA2, EFNA3, EFNA4, EFNA5, EFNB2, EGF, EGFR, EPHA1, EPHA2, EPHA3, EPHA4, EPHB1, EPHB2, EPHB3, EPHB4, EPHB6, EPO, EPOR, ERBB3, ERBB4, EREG, ESAM, F10, F11R, F2, FAM3C, FAS, FBN1, FCER2, FCGR2A, FFAR2, FGF1, FGF10, FGF17, FGF18, FGF19, FGF2, FGF4, FGF5, FGF7, FGFR1, FGFR2, FGFR3, FGFR4, FLT1, FLT3, FLT4, FN1, FPR2, FPR3, FZD6, FZD7, FZD9, GAL, GALR2, GALR3, GAST, GDF11, GDF9, GDNF, GH2, GHRH, GHRHR, GHSR, GLRA2, GP1BA, GPHA2, GPR19, GPR25, GPR37, GPR37L1, GPR42, GPR75, GRIN2A, GRIN2B, GRIN2D, GRN, GRP, GUCY2C, HCRT, HGF, HLA-A, HLA-B, HLA-C, HLA-DPA1, HLA-DPB1, HLA-DQB2, HLA-DRB1, HLA-E, HLA-F, HLA-G, IAPP, ICAM1, ICAM2, ICAM3, ICAM4, ICOSLG, IDE, IFNA2, IFNB1, IFNE, IFNG, IFNK, IFNL1, IFNL2, IFNL3, IGF1, IGF2, IGFL1, IGFL2, IGFL3, IL13, IL15, IL16, IL1B, IL4, IL6, INHA, INHBC, INHBE, INSL3, JAG1, JAM2, JAM3, KDR, KIR2DL3, KISS1, KIT, KLRB1, KLRF2, KLRG2, KNG1, L1CAM, LAIR1, LAMA3, LAMC1, LAMP1, LEFTY1, LEFTY2, LEP, LGALS9, LGR4, LGR5, LHB, LILRA4, LRP1, LRP5, LRP6, LTA, LTBR, MADCAM1, MDK, MERTK, MET, MIF, MMP2, MST1, MSTN, MTNR1B, NAMPT, NCAM1, NCR3, NECTIN1, NECTIN2, NGF, NGFR, NMU, NOTCH1, NOTCH2, NOTCH3, NOTCH4, NPBWR2, NPPA, NPPB, NPR1, NPR2, NPR3, NRG1, NRG2, NRG3, NRP1, NRP2, NTF3, NTF4, NTRK1, NTSR1, OMD, OXT, PDCD1, PDGFA, PDGFB, PDGFRA, PDGFRB, PECAM1, PF4, PGRMC2, PLA2G2A, PLAUR, PLD2, PLG, PLXNB1, PLXNB2, PLXNC1, PMCH, PODXL, POMC, PPBP, PPY, PRL, PROK1, PROKR1, PROKR2, PROS1, PSPN, PTGER3, PTGIR, PTH, PTHLH, PTN, PTPRC, PVR, PYY, RLN1, RLN2, RLN3, ROS1, RSPO2, RSPO3, RSPO4, RXFP4, RYK, SAA1, SCGB3A1, SCT, SELE, SELL, SELP, SEMA3E, SEMA4A, SEMA5A, SEMA7A, SIRPA, SPN, SPP1, SSTR1, SSTR4, TBXA2R, TEK, TFF1, TFRC, TG, TGFB1, TGFB2, TGFB3, THBS1, THPO, THY1, TIGIT, TIMP1, TNC, TNF, TNFRSF10A, TNFRSF10B, TNFRSF10C, TNFRSF11B, TNFRSF13B, TNFRSF13C, TNFRSF17, TNFRSF1A, TNFRSF1B, TNFRSF8, TNFSF10, TNFSF11, TNFSF12, TNFSF13, TNFSF14, TNFSF15, TNFSF18, TNFSF4, TNFSF9, TSLP, TTR, TYRO3, UCN, UTS2, UTS2B, VCAM1, VEGFA, VEGFD, VGF, VSTM1, VTN, VWF, WNT1, WNT2, WNT2B, WNT3, WNT3A, WNT4, WNT5A, WNT7A, WNT7B, XCL1, XCR1
Column: 41467_2022_33170_MOESM7_ESM.xlsx-Sheet1-Unnamed_4
Caption: for positive selection through CCL25:CCR9 and CXCL12:CXCR3 interactions (Supplementary Fig. 13b and Supplementary Data **4**)  Supplementary Data 4

Genes (501): ACKR1, ACKR3, ACKR4, ACVR2B, ADCYAP1R1, ADGRE5, ADGRG3, ADGRG5, ADGRV1, ADM, ADM2, ADRB2, AGER, AGTR1, AIMP1, ALB, ALCAM, ALK, ALOX5AP, AMH, ANGPT1, ANGPT4, ANTXR1, APLN, APLNR, APP, AREG, ARF1, ASGR1, AVPR1A, AVPR1B, AVPR2, AXL, BAG6, BDKRB1, BDNF, BMP10, BMP2, BMP3, BMP4, BMP5, BMP6, BMP7, BMP8A, BMPR1A, BST2, BTC, C3AR1, C5AR1, C5AR2, CADM1, CADM3, CADM4, CALCR, CAMP, CCKAR, CCKBR, CCL11, CCL13, CCL14, CCL15, CCL17, CCL18, CCL19, CCL2, CCL20, CCL23, CCL26, CCL28, CCL3, CCL3L3, CCL4, CCL4L2, CCL5, CCL7, CCL8, CCN3, CCR1, CCR10, CCR2, CCR3, CCR4, CCR5, CCR7, CCR8, CCR9, CD177, CD1D, CD200R1, CD209, CD22, CD226, CD24, CD244, CD274, CD34, CD36, CD38, CD40LG, CD44, CD47, CD58, CD70, CD80, CD83, CD86, CD96, CEACAM1, CEACAM5, CEACAM6, CELSR2, CELSR3, CKLF, CLCF1, CLEC2A, CLEC2D, CLEC4M, CNR2, CNTF, COLEC12, COPA, CR2, CRHR2, CRIPTO, CSF1, CSF1R, CSF2, CSF3, CSF3R, CX3CL1, CXCL12, CXCL16, CXCL5, CXCL6, CXCL9, CXCR1, CXCR2, CXCR3, CXCR4, CXCR5, DAG1, DDR1, DLK1, DLL3, DLL4, DPP4, DSC1, DSC2, DSC3, DSG2, EDA2R, EDAR, EDNRA, EFNA3, EFNA4, EFNA5, EFNB1, EFNB2, EFNB3, EGF, EGFR, ENHO, ENTPD1, EPB41L1, EPGN, EPHA1, EPHA2, EPHA3, EPHA4, EPHA5, EPHA6, EPHA7, EPHB1, EPHB2, EPHB3, EPHB4, EPOR, ERBB3, ERBB4, ERFE, ESAM, F11R, FAM3B, FAM3C, FAS, FASLG, FCRL4, FGF23, FGF5, FGF7, FGF8, FGF9, FGFR1, FGFR2, FGFR3, FGFR4, FGFRL1, FLT1, FLT3LG, FLT4, FPR1, FPR2, FPR3, FSHR, FZD1, FZD10, FZD2, FZD3, FZD4, FZD5, FZD8, GAL, GALR1, GAS6, GDF10, GDF11, GDF3, GDF5, GDF6, GDF7, GDNF, GHR, GHRHR, GHRL, GHSR, GLG1, GPHA2, GPI, GPR101, GPR151, GPR152, GPR35, GPRC5B, GPRC5D, GRIN2B, GRIN2C, GRN, GRPR, GUCA2B, HAVCR2, HBEGF, HCRTR1, HCRTR2, HEBP1, HGF, HLA-E, HRH1, HRH4, ICOS, IDE, IFNL3, IGF1R, IGF2R, IGFLR1, IL10, IL11, IL13, IL13RA2, IL15, IL15RA, IL16, IL17A, IL17C, IL17F, IL18, IL19, IL1A, IL1B, IL1RN, IL2, IL20, IL21, IL22, IL24, IL25, IL26, IL3, IL33, IL34, IL36A, IL36G, IL36RN, IL38, IL4, IL5, IL6, IL7, INHBA, INHBB, INHBC, INHBE, INSL3, INSL5, ITGAL, JAG1, JAG2, JAM3, KDR, KIR2DL1, KIR2DL3, KIR3DL1, KIR3DL2, KISS1R, KITLG, KL, KLRC1, KLRC2, KLRF1, KLRG1, KLRK1, L1CAM, LCK, LDLR, LEAP2, LEPR, LGR4, LGR6, LHCGR, LIF, LILRB1, LILRB2, LILRB4, LRP1, LSR, LTB, LTBR, MARCO, MC1R, MC2R, MC3R, MC4R, MC5R, MCHR1, MET, MICA, MICB, MIF, MPL, MRC1, MRC2, MRGPRX2, MS4A4A, MST1R, MSTN, NAMPT, NCAM1, NCR3LG1, NECTIN1, NECTIN2, NECTIN3, NECTIN4, NETO2, NGFR, NMUR1, NMUR2, NODAL, NOTCH1, NOTCH2, NOTCH3, NOTCH4, NPB, NPPB, NPPC, NPR1, NPR2, NPR3, NPW, NPY1R, NPY2R, NPY5R, NRG1, NRG4, NTF3, NTF4, NTRK1, NTRK2, NTRK3, NTS, OGN, OSM, OSTN, OXTR, P2RY6, PDCD1LG2, PDGFC, PDGFD, PDGFRA, PDGFRB, PGF, PILRA, PLAUR, PLXNB3, PLXND1, PRL, PRLR, PROK2, PROKR1, PROKR2, PSAP, PTGER4, PTH1R, PTH2R, PTN, PTPRK, PTPRR, PTPRS, PTPRZ1, RAET1E, RAET1G, RAET1L, RARRES2, RETN, RIPK1, RLN3, ROR1, ROR2, RPS19, RSPO2, RSPO3, RSPO4, RXFP1, RYK, SCGB3A1, SCTR, SELE, SELL, SELPLG, SEMA3A, SEMA3C, SEMA3F, SEMA4C, SEMA4D, SEMA4G, SEMA6D, SEMA7A, SIGLEC1, SIGLEC10, SIRPA, SIRPG, SLAMF1, SLC1A5, SLC7A1, SLURP1, SMO, SORL1, SORT1, SPN, SST, SSTR1, SSTR4, TEK, TGFA, TGFB1, TGFBR3, TIGIT, TMEM219, TNF, TNFRSF10D, TNFRSF11A, TNFRSF12A, TNFRSF14, TNFRSF17, TNFRSF18, TNFRSF1A, TNFRSF1B, TNFRSF25, TNFRSF4, TNFRSF9, TNFSF10, TNFSF11, TNFSF13, TNFSF13B, TNFSF8, TNFSF9, TYRO3, UCN2, UCN3, ULBP1, ULBP2, ULBP3, UTS2R, VEGFA, VEGFB, VEGFC, VIPR1, VIPR2, VSIR, VSTM1, WNT1, WNT11, WNT2, WNT3, WNT3A, WNT4, WNT5A, WNT5B, WNT7A, XCL1, XCL2, XPR1, YARS1
Column: 41467_2022_33170_MOESM7_ESM.xlsx-Sheet1-Unnamed_5
Caption: for positive selection through CCL25:CCR9 and CXCL12:CXCR3 interactions (Supplementary Fig. 13b and Supplementary Data **4**)  Supplementary Data 4

Paper: PMC9482639
